Paper: PMC12480505
Source: Rummagene, which extracts columns of genes from supplementary tables. Genes are given as human symbols even where the study used another organism, and not in the table's order.

Column: 41467_2025_63592_MOESM7_ESM.xlsx-Sheet1-Supplementary_Data_5_pEMT_and_Core_Matrisome_gene_sets
Genes (99): ACKR3 ACTN1 ANXA5 ANXA8L1 APP ARPC1B BMP1 C1S CALU CAV1 CAVIN3 CD63 CD99 CDH13 COL17A1 COL1A1 COL4A2 COL5A2 COPB2 CXCL14 DHRS7 DKK3 DSG2 ECM1 EMP3 ESYT1 EXT2 F3 FHL2 FKBP9 FRMD6 FSTL1 FSTL3 GALNT2 GJA1 GSDME HERPUD1 HTRA1 IGFBP3 IGFBP7 IL32 INHBA ITGA5 ITGA6 ITGB1 ITGB6 LAMA3 LAMB3 LAMC2 LGALS1 LTBP1 MAGED1 MAGED2 MFAP2 MMP1 MMP10 MMP2 MPZL1 MT2A MYH9 NAGK NMRK1 OCIAD2 P3H2 P4HA2 PDLIM7 PDPN PLAU PLOD2 PLOD3 PRSS23 PSAP PSMD2 PTHLH PTK7 RABAC1 SEC13 SEMA3C SERINC1 SERPINE1 SERPINE2 SERPINH1 SLC38A5 SLC39A14 SLC7A8 STON2 TAGLN TAX1BP3 TGFBI THBS1 TIMP3 TMED9 TNC TNFRSF12A TNFRSF6B TPM1 TPM4 TPST1 VIM

Column: 41467_2025_63592_MOESM7_ESM.xlsx-Sheet1-Unnamed_1
Genes (189): ABI3BP ACAN AEBP1 AGRN ASPN BGN BMPER CCN1 CCN2 CHAD CHADL CILP CILP2 COL10A1 COL11A1 COL11A2 COL12A1 COL13A1 COL14A1 COL15A1 COL16A1 COL17A1 COL18A1 COL19A1 COL1A1 COL1A2 COL20A1 COL21A1 COL22A1 COL23A1 COL24A1 COL25A1 COL26A1 COL27A1 COL28A1 COL2A1 COL3A1 COL4A1 COL4A2 COL4A3 COL4A4 COL4A5 COL4A6 COL5A1 COL5A2 COL5A3 COL6A1 COL6A2 COL6A3 COL6A5 COL6A6 COL7A1 COL8A1 COL8A2 COL9A1 COL9A2 COL9A3 COLQ COMP CRELD1 DCN DMBT1 DPT DSPP ECM1 ECM2 EFEMP1 EFEMP2 ELN EMID1 EMILIN1 EMILIN2 EMILIN3 FBLN1 FBLN2 FBLN5 FBLN7 FBN1 FBN2 FBN3 FGA FGB FGG FGL2 FMOD FN1 FNDC1 FNDC8 FRAS1 GLDN HAPLN1 HMCN1 HMCN2 HSPG2 IGFALS IGFBP3 IGFBP4 IGFBP5 IGFBP6 IGFBP7 IMPG1 INTS14 KCP LAMA1 LAMA2 LAMA3 LAMA4 LAMA5 LAMB1 LAMB2 LAMB3 LAMB4 LAMC1 LAMC2 LAMC3 LGI1 LGI4 LTBP1 LTBP2 LTBP3 LTBP4 LUM MATN1 MATN2 MATN4 MEPE MFAP1 MFAP2 MFAP3 MFAP4 MFAP5 MFGE8 MGP MMRN1 MMRN2 MXRA5 NDNF NID1 NID2 NPNT NTN1 NTN3 NTN4 OGN OPTC OTOG PAPLN PCOLCE PCOLCE2 PODN POSTN PRELP PRG2 PRG3 PRG4 PXDN PXDNL RELN SBSPON SNED1 SPARC SPARCL1 SPOCK3 SPON1 SPON2 SPP1 SRPX SRPX2 SVEP1 TGFBI THBS1 THBS2 THBS3 THBS4 THSD4 TINAG TINAGL1 TNC TNFAIP6 TNN TNXB VCAN VTN VWA1 VWA5A VWA5B1 VWCE VWDE VWF
